Gene lists read by software from the paper's tables and supplementary files (Rummagene). Names were converted to human gene symbols, whatever the organism studied; row order is not kept.

Genes (171): ABCA3 ACE2 ACSL6 ADAM32 ALPG ALPP AMH APLP1 CADM3 CADPS CALB2 CCL13 CCL18 CCL21 CD163 CD177 CD22 CDHR1 CEL CFTR CHIT1 CHRFAM7A CHRNA7 CLC CLDN18 CNTNAP3 COL9A3 COXFA4L2 CPS1 CR1 CRIPTO CRIPTO3 CRYBA2 CTSE CTSG CYP2B6 DACH1 DES DNER DPEP1 DRD2 DUSP4 ELF5 ELFN2 EMX1 ENPP3 EREG ERICH5 EYA1 F13A1 FABP6 FCN1 FOLR1 FOLR2 FOXD1 FOXJ1 FPR2 FREM2 FRMD1 GAS1 GJB5 GLRA2 GLYATL1 GNG4 GPR143 GPR15LG GRIK5 GRM8 HBA1 HCN2 HMGCS2 HOXC4 HOXC5 HOXC6 IGF2BP3 IGLON5 INSM1 IRX3 ISX ITGAM KCND3 KIAA0408 KIAA1549L KRT16 KRT23 KRT40 KRT5 KRT6A KRT75 LEFTY1 LHFPL7 LONRF2 LRRC2 LRRC36 LY6G6D MAP7D2 MATK MUC12 MUC2 MUC5B MUC6 NOX1 NTRK1 NXPE4 NXPH4 OLFM4 OSR1 OXGR1 PAH PANX2 PAX5 PEG10 PHACTR3 PLA2G2A PLCB4 PLXNC1 PRODH PRSS33 PTPRD QPRT RADIL RAMP1 RBP2 REG4 REN RIIAD1 RIPPLY3 RLN2 ROR1 RPS6KA6 RUBCNL SERPINB2 SFRP2 SI SIGLEC1 SIGLEC5 SLC13A3 SLC19A3 SLC1A7 SLC22A11 SLC51B SLC6A17 SLC6A19 SLITRK3 SOX1 SOX10 SOX2 SOX8 SPIN3 SPP1 SSTR5 SYN3 SYNE4 SYT4 TENM3 TFAP2A TG THBS4 TMEM252 TNNC2 TNNT1 TPSAB1 TPSB2 TRIM54 TRIM7 UNC5A UST VANGL2 VAV3 WNT7B ZIC5
Column: Table1.XLSX-Sheet1-Supplementary_Table_1_The_co-expression_genes_of_the_SSTR_family_members
Caption: Click here for additional data file

Genes (43): C3AR1 CCR7 CCR8 CD163 CD1C CD2 CD3E CD68 CD79A CD8A CD8B CSF1R CTLA4 DCX GATA3 GZMA HAVCR2 HLA-DPA1 HLA-DPB1 HLA-DRA IFNG IL10 IL17A IL21 ITGAX KIR2DL3 KIR2DL4 KIR2DS4 KIR3DL1 KIR3DL2 KIR3DL3 LAG3 MS4A1 NOS2 NRP1 PTGS2 SIGLEC5 STAT1 STAT4 STAT5A STAT5B STIM1 VSIG4
Column: fphar-14-1255809.nxml--Unnamed_0
Caption: database to further investigate the relationship between SSTR family expression and different immune cells (**Table 3**)  Correlations between SSTR family member expressions and immune cell markersCorCD8+ TcellCD8BGZMAB cellCD79AMS4A1T cellCD3ECD2TAMCD68IL10M1PTGS2NOS2M2CD163VSIG4NeutrophilsCCR7SIGLEC5DCHLA-DPB1HLA-DRAHLA-DPA1ITGAXCD1CNRP1NK cellKIR2DL3KIR2DL4KIR3DL1KIR3DL2KIR3DL3KIR2DS4Th1STAT1STAT4IFNGTh2GATA3STAT5ATfhIL21Th17IL17ATregSTAT5BCCR8T exhaustion-cellCTLA4HAVCR2LAG3MonocyteC3AR1CSF1R

Paper: PMC10603271
